Source: Rummagene, which extracts columns of genes from supplementary tables. Genes are given as human symbols even where the study used another organism, and not in the table's order.

Genes (45): SLC24A3, SORBS1, TAFA1, VIP, BRINP3, CACNA2D3, KAZN, SOX21, DNER, SNAP25, TMEM204, IL1RAPL2, STXBP1, FOXF1, PPIA, DACH1, PPP1R1B, VWC2L, TIMP2, MYRIP, IPO13, EPHA6, EIF4A2, NRXN3, KHDRBS3, SASH1, GRIN3A, KLF12, PXK, CELF2, MRTFB, CADM2, CHST11, PHLDB2, CH25H, TTLL7, MOB1A, SLC7A5, SUN2, KCNC2, SPARCL1, ABTB3, LRRC7, HPR, PPP3CA
Column: 41467_2020_17051_MOESM8_ESM.xlsx-Sheet1-Unnamed_53
Caption: of cell-type maps in the human cortex, we compiled cell-specific gene sets (N = **5**)  Supplementary Data 5

Genes (44): RFX4, RIMS3, MAST4, TOX, APC, ATM, CXCL1, DTNA, NLGN1, OXR1, MAPK10, MAG, KLHL32, GRIN2A, ENPP1, NRCAM, CPNE5, WLS, PRUNE2, NALF1, VANGL1, TENM3, KALRN, DMTN, GGT5, GPC6, PLEKHH1, GNAS, NFIA, CD22, NHS, OPCML, RAB6B, SYT1, PPM1E, CPNE4, RASGRF2, ENTPD3, HES1, CNTNAP4, ARPP21, ASPH, CHSY3, ELAVL2
Column: 41467_2020_17051_MOESM8_ESM.xlsx-Sheet1-Unnamed_54
Caption: of cell-type maps in the human cortex, we compiled cell-specific gene sets (N = **5**)  Supplementary Data 5

Genes (45): GRIN2A, KCNH7, ABAT, CA10, ITPR2, LINGO2, ABCA2, PTPRM, IKZF1, BLTP1, TENM1, SERTAD1, AP1S2, SCN3B, PPFIBP1, NYAP2, TENM2, KCNC2, DNAH6, CAMKK2, PRDX6, KCNT2, EPHA4, GPR37, ST8SIA4, ZDHHC9, ELAVL2, DPY19L1, CHGA, COXFA4, PHYHIP, NELL1, PCLO, ATM, TSPAN7, FHL5, INTU, CIT, CABLES1, ZEB2, GRID2, HOMER1, APOE, SNRPN, ZSWIM6
Column: 41467_2020_17051_MOESM8_ESM.xlsx-Sheet1-Unnamed_55
Caption: of cell-type maps in the human cortex, we compiled cell-specific gene sets (N = **5**)  Supplementary Data 5

Genes (43): SV2B, FLRT2, CCNI, NUAK1, KCNIP1, RTN3, NAP1L3, ADCY8, DNER, PAPSS1, B2M, PLIN5, DMD, NRG1, TCF4, ABTB3, FRYL, GABRG3, NXPH1, CACNG8, PKN2, SORCS3, MAP6D1, BRINP2, TOB1, ERBB3, PID1, PHF20L1, ASIC2, SNTG1, EVL, RERGL, MICALL2, HSP90AA1, ERBB4, CSGALNACT1, IGFBP4, LHFPL2, NPTX1, NRXN3, TIMP3, LRRTM4, SYT1
Column: 41467_2020_17051_MOESM8_ESM.xlsx-Sheet1-Unnamed_56
Caption: of cell-type maps in the human cortex, we compiled cell-specific gene sets (N = **5**)  Supplementary Data 5

Genes (41): PAM, NLGN1, RORB, GRIA4, QKI, UNC5D, ASH1L, CLMN, ITIH2, SPOCK3, COL24A1, PDZD2, FGF14, KCNQ5, BASP1, CARNS1, CPE, TMEFF2, CSMD3, PCDH8, DYNC1I2, SYT1, OXR1, C5AR1, NOTCH3, PTPRT, HS6ST3, KIF6, NRXN1, SLC35F1, MOXD1, QDPR, L3MBTL4, SCG2, ITGA1, CRACDL, TSC22D1, GRAMD2B, DSCAM, BMAL2, KALRN
Column: 41467_2020_17051_MOESM8_ESM.xlsx-Sheet1-Unnamed_57
Caption: of cell-type maps in the human cortex, we compiled cell-specific gene sets (N = **5**)  Supplementary Data 5

Genes (40): TGFBR2, ACSS1, ARHGDIB, CDH20, SERPINI1, ZNF385D, KALRN, YWHAB, CLEC7A, PTGDS, RUNDC3B, NEGR1, NRG3, CALM1, SLC44A5, SPATA6, NBPF1, NKAIN3, KCNIP1, VSTM2A, CHRM3, TMEM178B, ALDOA, FRYL, CXCL14, PDE3A, PEX5L, RASGRF2, ELMO1, TARBP1, PICALM, TRHDE, IL1RAPL2, XAF1, LRFN5, ATRNL1, PCDH15, TENM4, YWHAH, LSAMP
Column: 41467_2020_17051_MOESM8_ESM.xlsx-Sheet1-Unnamed_58
Caption: of cell-type maps in the human cortex, we compiled cell-specific gene sets (N = **5**)  Supplementary Data 5

Genes (44): PHYHIP, KCNAB1, NAPB, GRIA3, CD84, CD276, SPON1, TTC17, CAMK2A, RNF220, CDH8, SLC38A5, CCL14, PDE1C, NELL1, STOM, FOXP2, DNM1, UNC13C, ASH1L, LMTK1, RAB3C, NRCAM, TENM4, ANO4, SPARCL1, DAB1, TMEM235, PPIG, CPLX2, PTPRF, CDH12, EGFR, SPOCK3, SCN2A, ATP2B1, ITGB8, MEF2C, GNG4, NTN4, SRGAP1, AVPR1A, TNK2, DCLK1
Column: 41467_2020_17051_MOESM8_ESM.xlsx-Sheet1-Unnamed_59
Caption: of cell-type maps in the human cortex, we compiled cell-specific gene sets (N = **5**)  Supplementary Data 5

Genes (36): DCLK1, PARM1, CELF2, PEAR1, DENND2C, SORCS1, LINGO2, ZMAT4, PPP2R2B, NELL2, C8orf34, MACROD2, KIF26B, SPP1, ARPP21, ELOVL7, RORB, FAM107B, FCGR3A, LRIG1, CCK, WWP1, CRYM, SORBS2, PCM1, CNTN4, FZD3, SRRM2, ATP2B2, KCTD1, CACNB2, NTRK3, REV3L, NPAS3, FSTL4, SNRPN
Column: 41467_2020_17051_MOESM8_ESM.xlsx-Sheet1-Unnamed_60
Caption: of cell-type maps in the human cortex, we compiled cell-specific gene sets (N = **5**)  Supplementary Data 5

Genes (41): ERBIN, CHN1, COL11A1, KMT2A, STMN1, CCP110, ZNF536, HSP90AA1, AHCYL1, PHACTR1, PAK1, GABRB1, GRIN3A, NREP, ANO4, TMEM64, PAMR1, LAMA4, KHDRBS2, SCN3B, NRIP3, CACNA1D, DOCK10, BAIAP2, TIMP2, FAT1, PTPRB, CHL1, DCC, SLC1A3, RGS12, YWHAZ, C2CD2, CNP, TMEM132D, ST6GALNAC5, KCNN3, SLC2A1, NUAK1, ATRNL1, RGS7
Column: 41467_2020_17051_MOESM8_ESM.xlsx-Sheet1-Unnamed_61
Caption: of cell-type maps in the human cortex, we compiled cell-specific gene sets (N = **5**)  Supplementary Data 5

Genes (41): GRIP1, TENM3, CNTN5, GABRG3, AGBL4, LGALS1, PPP1R14A, MAL2, ADARB2, RGR, LSAMP, KCNMB1, MYO16, KLHL5, TMEM204, TCN2, DSCAM, PTPRT, ABTB3, REEP3, KHDRBS2, ATP8A2, SULT4A1, LINGO2, RBFOX1, NELL1, IL1RAPL1, LPP, CELF2, SOX2, CHD2, DBI, TCF12, CLSTN2, TUBA4A, CDH1, ARL4C, MCC, OLFM1, RIMBP2, HIP1
Column: 41467_2020_17051_MOESM8_ESM.xlsx-Sheet1-Unnamed_62
Caption: of cell-type maps in the human cortex, we compiled cell-specific gene sets (N = **5**)  Supplementary Data 5

Genes (39): DSP, SMOX, SLAIN1, ROBO1, SYT13, RBMS3, ERBIN, TPI1, HECW1, NR3C2, TUBB2B, ATP1B1, NKAIN3, SNED1, CRYAB, ATP2B2, PCDH11Y, CAMTA1, SLCO2B1, SLC17A7, RBM25, RALYL, RAB6B, CHD9, NYAP2, RUNX1, FAM222A, ZBTB20, FRYL, GSG1L, STXBP1, ERC2, PRR16, PCSK2, CD44, TBC1D30, NELL2, DDX17, CHL1
Column: 41467_2020_17051_MOESM8_ESM.xlsx-Sheet1-Unnamed_63
Caption: of cell-type maps in the human cortex, we compiled cell-specific gene sets (N = **5**)  Supplementary Data 5

Genes (42): DIO2, PDLIM3, APBB2, CABP1, GIMAP7, TIE1, FAM107A, BEX3, HS6ST3, PIP5K1B, THRB, RASGEF1C, AJUBA, SPOCK1, DIP2B, SEMA6D, PXK, LAMP5, CDH12, DCLK1, L3MBTL4, REEP1, ABCA8, KCNH8, CTNNA2, PDE8A, PRKCB, CNTNAP5, PLPPR1, GALNT17, NRG3, RAB3C, SATB1, SELPLG, CREB5, CEMIP, ATP8A2, ZBTB1, IQCJ-SCHIP1, NEBL, MDGA2, ANKS1B
Column: 41467_2020_17051_MOESM8_ESM.xlsx-Sheet1-Unnamed_64
Caption: of cell-type maps in the human cortex, we compiled cell-specific gene sets (N = **5**)  Supplementary Data 5

Genes (41): SGK1, NOSTRIN, APLP2, JPH1, SNRPN, SLC8A1, TGFA, CDH20, GLTP, PTPRZ1, FRMD5, ASPA, IQCJ-SCHIP1, ALK, CREG2, GSN, CTNND2, CKMT1B, SCG2, GAD2, SLC44A5, ALDOC, PDGFD, TUBA1B, ABHD2, NDRG4, CHRM3, CABP1, CADPS2, CRACD, TNFRSF13C, STXBP1, SLC6A13, INPP4B, GRIA4, GRM7, ZNF804A, CPNE4, PGF, KIAA1217, GRIN2A
Column: 41467_2020_17051_MOESM8_ESM.xlsx-Sheet1-Unnamed_65
Caption: of cell-type maps in the human cortex, we compiled cell-specific gene sets (N = **5**)  Supplementary Data 5

Genes (37): LSAMP, KLC1, LDB2, TFPI2, STMN2, CACNA2D1, SV2B, FRMD5, SLC2A4, SLC7A5, GAB1, NRG1, RIMS3, CACNA2D3, GRIK3, CALB2, NELL1, EMP2, IQCJ-SCHIP1, RYR1, NUAK1, CNTN4, TNIK, MYO10, CAMKV, UBASH3B, BCAS1, SMAD3, DST, MYRIP, GRID2, CNTNAP4, RYR3, TMEM132D, RSPO2, SLC6A1, RPL31
Column: 41467_2020_17051_MOESM8_ESM.xlsx-Sheet1-Unnamed_66
Caption: of cell-type maps in the human cortex, we compiled cell-specific gene sets (N = **5**)  Supplementary Data 5

Genes (44): AIFM3, GRIA1, PTPRD, RAP2B, FREM1, SRRM3, NRXN3, SLC6A1, DGKB, RASSF8, TCF4, BCL11A, CRYM, CHSY3, PRKAR1B, NHS, TMEM178B, NRXN2, NPTX1, UCHL1, KLC1, SLCO4A1, MAN1A1, SLC8A1, PRRC2C, KAT2B, DGKD, MAP7, MAGI2, RORA, MYL9, CABP1, BACE1, SON, APOD, MACF1, INPP5F, LRFN5, NR4A1, INPP4B, SLC11A1, NFIA, PTPDC1, RASGRP1
Column: 41467_2020_17051_MOESM8_ESM.xlsx-Sheet1-Unnamed_67
Caption: of cell-type maps in the human cortex, we compiled cell-specific gene sets (N = **5**)  Supplementary Data 5

Genes (40): GOLGA8A, TAGLN3, TIAM1, CAMK2D, ERBIN, BCL11B, ATP2B2, GPRC5B, TMSB10, CDH13, THY1, GRM7, FSTL5, SCN1B, SEZ6L, PRUNE2, SLC2A13, BCHE, LSAMP, CHRM3, KCNB2, CRB1, NDST3, CADPS, DRC11, PLIN2, THBS1, EVL, RAB3C, SORBS1, FGF12, NOTCH4, DCLK2, CHN1, LRP8, VWC2, RGS6, GRIK2, PDE1A, SHISA9
Column: 41467_2020_17051_MOESM8_ESM.xlsx-Sheet1-Unnamed_68
Caption: of cell-type maps in the human cortex, we compiled cell-specific gene sets (N = **5**)  Supplementary Data 5

Genes (39): CD300E, HLA-DRB1, CRACD, ZEB2, PSEN1, PITPNC1, CAMK1G, MDH1, ZHX3, KCNJ2, FOXP1, GABRA1, ARPP21, ATP2B2, CACNA1B, PTCHD4, HYAL2, PDE7B, SPIDR, MCTP1, TENM2, NET1, PPARGC1A, CIT, RNF13, IQCJ-SCHIP1, AHCYL1, MAGI1, SLC39A11, SKP1, NDRG1, UNC13C, YWHAG, ARHGAP26, MT3, OPCML, KCNMA1, A4GALT, TIMP2
Column: 41467_2020_17051_MOESM8_ESM.xlsx-Sheet1-Unnamed_69
Caption: of cell-type maps in the human cortex, we compiled cell-specific gene sets (N = **5**)  Supplementary Data 5

Genes (40): ABCG1, NFIB, SRRM3, NECAB1, OLFM3, BCL11A, CD24, NSF, ROBO1, IL1RAPL1, KCNH5, PTPRK, PRR16, ROBO4, PCOLCE, CBLN2, ZNF385B, CHRM3, NBPF9, MYO10, NRN1, ATP1B1, CDH5, ADGRE2, XKR4, SEZ6L, ATP13A4, FHIT, PRKAR1B, ZNF536, THSD1, MAP4K4, GNAS, SLC44A5, PRKCB, RHOB, LAPTM5, SRRM4, ZFYVE16, MEF2C
Column: 41467_2020_17051_MOESM8_ESM.xlsx-Sheet1-Unnamed_70
Caption: of cell-type maps in the human cortex, we compiled cell-specific gene sets (N = **5**)  Supplementary Data 5

Genes (41): OLFM3, SLC6A1, ZEB2, KCNAB1, SERPINI1, SOX6, ID3, KHDRBS2, CACNA1D, KCNC2, ATP6V1B2, CDH9, SCG5, MEIS2, SLF2, ADGRL3, CDH4, CCDC136, ST6GALNAC1, NEGR1, TRPS1, KCNQ5, PHLDB1, PIEZO2, RASAL2, PLPP2, KALRN, CSGALNACT1, KCNC1, SYN3, ACACB, ARNT2, HPCAL1, MYC, PTGER4, AHI1, TSHZ3, TNIK, RPH3A, MDGA2, CLEC14A
Column: 41467_2020_17051_MOESM8_ESM.xlsx-Sheet1-Unnamed_71
Caption: of cell-type maps in the human cortex, we compiled cell-specific gene sets (N = **5**)  Supplementary Data 5

Genes (38): MYRIP, ADGRL4, TRHDE, DOCK10, NT5DC1, GNAS, QKI, ARAP2, HS3ST5, CDH10, ANK1, ALK, SERPINF1, IL1RAPL1, FMN2, SGSM1, CFL1, MSI2, CLIC5, REEP5, TCF12, ARPP21, PLD5, NELL2, RGS6, CSMD3, KCND3, GABRG3, GRIN3A, MAP2, DLGAP2, DOCK5, LHFPL3, GRIK4, NTM, RASL12, RALGPS2, NECAB1
Column: 41467_2020_17051_MOESM8_ESM.xlsx-Sheet1-Unnamed_72
Caption: of cell-type maps in the human cortex, we compiled cell-specific gene sets (N = **5**)  Supplementary Data 5

Genes (41): GABRA1, ECHDC2, TIAM1, C7, LMO4, LRFN5, ASNS, CLSTN2, CACNA1B, UNC5C, BASP1, SDS, PEX5L, RDX, SPOCK3, NETO1, DENND1C, MT1E, CTNND1, ALCAM, GAD2, MAP3K5, SIK3, CSF3R, SCG2, PCSK1, ENG, ITPR1, ANKRD55, RIMS2, PREPL, HINT1, PEAK1, PDE1C, SYCP3, CAMK2A, XKR4, CSMD1, DAAM2, RTN1, CABLES1
Column: 41467_2020_17051_MOESM8_ESM.xlsx-Sheet1-Unnamed_73
Caption: of cell-type maps in the human cortex, we compiled cell-specific gene sets (N = **5**)  Supplementary Data 5

Genes (38): SOX7, CD34, TENM2, CHSY3, ATP10B, PTPRK, NRCAM, HS3ST4, LARGE1, ADAMTS19, GRIA1, ASPA, CACNA2D3, CNTNAP4, LPCAT2, CACNG3, TNS3, RAB3C, CLVS1, SERPINI1, PLD5, RFTN1, PTCHD4, PMP2, PITPNC1, ERC2, NRG1, LRMDA, SLC13A4, GOLIM4, PRKG1, GABBR1, RTN1, SLC22A10, CYP4F11, PRR16, SORT1, FSTL5
Column: 41467_2020_17051_MOESM8_ESM.xlsx-Sheet1-Unnamed_74
Caption: of cell-type maps in the human cortex, we compiled cell-specific gene sets (N = **5**)  Supplementary Data 5

Genes (40): SORCS1, ITPR1, CAMK2G, NKAIN2, TMSB4X, MYBPC1, CSRP1, PLCXD3, ATP1A3, MCC, C1QC, CLU, MEF2A, PCDH11X, MAP4K4, R3HDM1, ZNF804B, SETBP1, LARGE1, GPR158, MAGI3, CHRM3, PRELID2, TSPYL1, RTKN, OXR1, BST2, MATN3, AP1S2, LRRC7, NUAK1, DSCAM, SOX5, ZFP36, ZNF700, PRKCA, SNTG1, MTSS1, CELF2, PON2
Column: 41467_2020_17051_MOESM8_ESM.xlsx-Sheet1-Unnamed_75
Caption: of cell-type maps in the human cortex, we compiled cell-specific gene sets (N = **5**)  Supplementary Data 5

Genes (39): ZNRF2, ERC2, CADPS2, CREG2, HSP90AB1, TCEAL2, NRXN1, FRMD4A, ADCY2, WFS1, MGAT4C, EFNA5, RTN4, LYN, CABP1, CALN1, KCNH7, RBMS3, TRIM2, STMN2, COL14A1, NWD2, EGFR, SAT1, RALYL, ZEB2, GABRB2, TTYH1, SOX8, FAM78B, ZMAT1, GRIK1, NET1, SLC38A1, TSPAN7, CDH8, SLF1, ANO4, KCNAB1
Column: 41467_2020_17051_MOESM8_ESM.xlsx-Sheet1-Unnamed_76
Caption: of cell-type maps in the human cortex, we compiled cell-specific gene sets (N = **5**)  Supplementary Data 5

Genes (39): KCNH7, SECISBP2L, NEGR1, NRGN, CHN1, GDPD2, DOCK10, NETO2, ARL4C, AGBL4, DISP2, ENOX1, DGKG, CAP2, ELOB, VGLL3, SGCD, ARAP2, PDZRN4, CUX1, ARHGEF4, EPHA6, PCLO, TAFA2, RAB33A, PLCB1, DMD, GJC1, PALLD, GRIA3, ENPP4, BASP1, TIAM1, SLIT2, CSF1R, BSN, KCNQ3, HIPK2, ITPR2
Column: 41467_2020_17051_MOESM8_ESM.xlsx-Sheet1-Unnamed_77
Caption: of cell-type maps in the human cortex, we compiled cell-specific gene sets (N = **5**)  Supplementary Data 5

Genes (41): DCC, PPP3CA, PDE1C, HTR1E, DIRAS2, NEGR1, PLPP3, GNAO1, PLCB1, DLC1, CCK, SIPA1L1, RCSD1, LRP2, GDA, NSG2, TPCN1, EGR2, PIP5K1B, HDAC9, STXBP1, HCN1, FUT4, FMNL2, HEG1, BEX1, SLC24A3, ASTN2, SHROOM3, KCNQ3, SCN1A, SGCD, AHI1, NHERF2, PHACTR1, RUNX1T1, TUBA1B, SPTAN1, NRIP3, SYN2, CAMK2G
Column: 41467_2020_17051_MOESM8_ESM.xlsx-Sheet1-Unnamed_78
Caption: of cell-type maps in the human cortex, we compiled cell-specific gene sets (N = **5**)  Supplementary Data 5

Genes (39): PIPOX, CAMK2N1, FRMD4A, BCAS1, CAMK2A, S1PR5, DGKB, ZBTB20, WWP1, SLC6A1, GABRD, ZNF536, CNTN5, NECAB1, ADCY2, BRAP, ZNF708, GGT5, FRMD6, SPARC, PDE4B, ANKS1B, RHOBTB3, PLD5, SLCO3A1, POU6F2, MTUS2, MS4A4A, KCNIP1, KANK3, RARB, PRKAG2, POGK, CFL1, CSMD1, KCNH3, CADM1, SLC17A7, ANO4
Column: 41467_2020_17051_MOESM8_ESM.xlsx-Sheet1-Unnamed_79
Caption: of cell-type maps in the human cortex, we compiled cell-specific gene sets (N = **5**)  Supplementary Data 5

Genes (37): MMP16, GRK3, ALK, NABP1, PARD3B, CHRM3, PDZRN4, SASH1, GATA2, PKP4, SPTBN4, AK4, RPS6KA2, CNTN3, BST2, SRARP, ADGRL2, KAZN, CHSY3, SPOCK3, RYR2, GNAL, PLCB1, GABRG3, BEX2, EDIL3, SHISA6, HNRNPA2B1, FLRT2, ATP2A2, HECW1, PCSK1, JPH4, LPCAT4, BCAN, OPCML, C8orf34
Column: 41467_2020_17051_MOESM8_ESM.xlsx-Sheet1-Unnamed_80
Caption: of cell-type maps in the human cortex, we compiled cell-specific gene sets (N = **5**)  Supplementary Data 5

Genes (40): SLCO4A1, KCNQ5, GRIN2A, CCSER1, PDZRN4, METAP1, PPP1R9A, TMEM59L, ZNF292, B4GALT6, KIF13B, ACBD7, ENO1, PCDH7, WBP2, DCLK1, PRKCA, PLCB1, CDK18, NALF1, LINGO2, TSC22D4, ZFP36L1, MRC1, PLXNA4, FAM124A, USP11, NKAIN3, SNTG1, NID1, MAP1B, ANO4, PLEKHA5, VPS13A, ATP10A, TENM1, NCALD, DAB1, GRM8, SUSD4
Column: 41467_2020_17051_MOESM8_ESM.xlsx-Sheet1-Unnamed_81
Caption: of cell-type maps in the human cortex, we compiled cell-specific gene sets (N = **5**)  Supplementary Data 5

Genes (41): NECTIN3, PDE4C, LARP1B, BEX2, FRMD4B, TIE1, KLKB1, RANBP17, HCN1, RTN1, TRANK1, GRM5, UNC5C, CACNA1D, PDE4B, SCN1A, SCAMP5, KHDRBS3, DOCK10, LINGO2, MAP2K1, ENC1, TMED8, INPP4B, TMT1A, ASPNAT, APOL3, CHGA, ABCB4, CRYAB, MGAT4C, PIP5K1B, BAZ2B, DCLK1, P2RY12, NRXN1, ANO4, ANKS1B, MPPED1, KAZN, GRIA3
Column: 41467_2020_17051_MOESM8_ESM.xlsx-Sheet1-Unnamed_82
Caption: of cell-type maps in the human cortex, we compiled cell-specific gene sets (N = **5**)  Supplementary Data 5

Genes (39): KNOP1, PLPPR1, LIX1, CDH8, COL16A1, SLC2A3, TTC28, CDH22, ABLIM1, CDH12, PDP1, UBC, NCKAP1L, NEK6, ADAMTSL3, PTGDS, JDP2, HTR2A, ASIC2, CNTN6, NALF1, SLC4A10, OXR1, MAP1A, IL1R1, MYT1L, CDK14, CPLX1, HAPLN2, BRINP3, SHISA9, MTUS1, LRRC2, NPAS3, CACNA1B, BTBD8, PCDH17, RND3, CHRM3
Column: 41467_2020_17051_MOESM8_ESM.xlsx-Sheet1-Unnamed_83
Caption: of cell-type maps in the human cortex, we compiled cell-specific gene sets (N = **5**)  Supplementary Data 5

Genes (42): RAB3B, MAGI1, PARVG, NRG3, KCNIP1, ASTN2, LDB2, FUT8, CELF2, SH3D19, ERC2, ADGRB3, SARAF, FOCAD, PPP3CA, SRGN, ST18, PLCXD3, ITM2C, SLC44A5, MYO10, GOLGA4, VSNL1, LSAMP, TSPYL1, ROCK2, SYT1, DNER, SGK1, OXR1, MGLL, RBMS3, VAT1, FUT9, CFH, FMN1, DCC, CAV1, NRIP3, CADM2, APLP1, CSMD3
Column: 41467_2020_17051_MOESM8_ESM.xlsx-Sheet1-Unnamed_84
Caption: of cell-type maps in the human cortex, we compiled cell-specific gene sets (N = **5**)  Supplementary Data 5

Genes (40): DLGAP2, TMTC1, SHISA6, SRSF11, ATP6V1E1, PHGDH, KCNMB4, HIGD1B, LANCL1, PPP2R2B, TMEM63A, PRKG1, CDH9, FAT3, THY1, SOBP, SYT1, OLFM1, ARL4C, GRIK2, SYNJ2, PRELP, SMIM3, PTPRN2, DSCAML1, ARL6IP1, NDRG4, LGR4, EPHA6, GALNT14, SGK1, PCDH9, EFNA5, HCLS1, EIF4A2, TRMT9B, ZNF462, FRMD4A, CADM1, ABTB3
Column: 41467_2020_17051_MOESM8_ESM.xlsx-Sheet1-Unnamed_85
Caption: of cell-type maps in the human cortex, we compiled cell-specific gene sets (N = **5**)  Supplementary Data 5

Genes (38): AK5, GABRB1, REV3L, SLIT1, DUSP6, ANKRD36, SLC35F4, TRHDE, SORCS1, LRRFIP1, NLGN4X, EPB41L2, CCK, CHGA, PCLO, ARHGAP5, KCTD8, PRKD1, PLLP, MCHR2, ANKRD36C, MTSS1, ELAPOR1, EXT1, CAV2, ALCAM, NBEA, SLC2A13, MTM1, DAB1, NTRK2, GRIA3, COXFA4, KCNJ6, CTSB, HIVEP2, ARAP2, RIPOR2
Column: 41467_2020_17051_MOESM8_ESM.xlsx-Sheet1-Unnamed_86
Caption: of cell-type maps in the human cortex, we compiled cell-specific gene sets (N = **5**)  Supplementary Data 5

Genes (39): RNASE6, GABRB2, MMP16, GRM5, SGCZ, SH3GL3, ITGA2, ITSN1, GULP1, NUDT10, FBXW7, RBFOX1, GRIA2, LINGO2, CNTNAP5, MCTP1, GABRG2, MDH1, NHS, MAP4K4, ADAMTS17, YES1, RCBTB2, SOX18, TMEM132B, GNAL, EPHB6, NRG3, CA4, CADPS2, PPP1R3C, DMD, ITPK1, CLSTN2, KAZN, GAP43, RAPGEF5, TMEM63A, LRRFIP1
Column: 41467_2020_17051_MOESM8_ESM.xlsx-Sheet1-Unnamed_87
Caption: of cell-type maps in the human cortex, we compiled cell-specific gene sets (N = **5**)  Supplementary Data 5

Genes (43): DPP10, LMTK1, PNMA2, PTPRO, KCNQ3, STXBP1, PRKCB, LPAR5, RAMP2, KCNH1, FMN1, TSPYL2, NDRG4, LANCL1, NRG3, SYT1, FGF2, OLIG1, TUBB2A, PRLHR, THRB, GRIN2B, NAV2, PSAP, PCDH11Y, ACOT7, LGI4, SH3D19, ACADVL, FSTL4, UNC13A, ALCAM, ARRDC5, B4GALT6, RPH3A, NKAIN4, RASGRF2, FOXC1, ITGA11, CNTN5, KAZN, ADAMTS19, KHDRBS3
Column: 41467_2020_17051_MOESM8_ESM.xlsx-Sheet1-Unnamed_88
Caption: of cell-type maps in the human cortex, we compiled cell-specific gene sets (N = **5**)  Supplementary Data 5

Genes (39): NCAM2, INA, TCN2, FRRS1L, NECAB1, SYN2, CCNI, BCL11A, TMEM108, LRRC7, GABRA1, TIMP2, BRINP1, GRIN2A, CACNA2D3, RAB15, RNF144A, GRM8, DAPK1, TTC28, SLC16A9, FNBP1, MAML3, CBR1, TPM1, SRCIN1, AK5, STXBP6, HMBOX1, FAXC, GHITM, BICC1, GALNTL6, SCD5, KCND2, LAT2, ACVRL1, MGAT5, PTN
Column: 41467_2020_17051_MOESM8_ESM.xlsx-Sheet1-Unnamed_89
Caption: of cell-type maps in the human cortex, we compiled cell-specific gene sets (N = **5**)  Supplementary Data 5

Genes (39): LIMCH1, APC, FBXW7, CLVS1, GPLD1, TMEFF2, GLRA2, NCKAP5, ATP1B1, ACO2, PSAP, GRM5, SLC44A5, PPP1R14A, LARGE1, LRRK2, NEBL, ADCY2, NCDN, PTN, ZNF799, DCHS2, SCIMP, SEZ6L, CCN2, GABRG3, CADPS, AKAP9, CELF2, GABARAPL1, BICD1, PRNP, TRIM2, LMO7, ELAVL2, CAMK1D, TPI1, CACNA1A, GALNT13
Column: 41467_2020_17051_MOESM8_ESM.xlsx-Sheet1-Unnamed_90
Caption: of cell-type maps in the human cortex, we compiled cell-specific gene sets (N = **5**)  Supplementary Data 5

Genes (37): DNER, GAPDH, MTURN, LRRC28, PDE7B, MATN2, DGKG, KCNQ3, OPCML, ATCAY, CHRM3, KLC1, AAK1, GRIA2, NAPB, ARHGAP29, DSCAM, GABRG3, SYNPO2, PARD3, NAP1L3, VWC2, CCL2, ADGRL2, TMEM132D, ARF1, VWC2L, CEP350, ENO2, NBEA, ZNF536, ANXA3, STXBP5L, GABRG2, NCAM1, UNC5D, ACOX2
Column: 41467_2020_17051_MOESM8_ESM.xlsx-Sheet1-Unnamed_91
Caption: of cell-type maps in the human cortex, we compiled cell-specific gene sets (N = **5**)  Supplementary Data 5

Genes (42): SNCA, JAM3, R3HDM1, NRGN, FBXW7, SIRAL1, ATCAY, SYT1, MAML3, RBFOX2, IL6R, C8orf34, CDH7, FSTL4, LRRTM4, GRAMD2B, AHNAK, EDIL3, STARD13, GRM3, DCLK1, CDYL2, HMCN1, INPP4B, PCDH17, PRRG1, SYNGR1, ANKRD12, ATP8A1, DDAH1, DOK5, ENOX1, PPFIA1, GCNT7, DLGAP1, CTNNA2, ATP1B1, PAK5, TMTC2, GRIA4, TMEM132D, NCALD
Column: 41467_2020_17051_MOESM8_ESM.xlsx-Sheet1-Unnamed_92
Caption: of cell-type maps in the human cortex, we compiled cell-specific gene sets (N = **5**)  Supplementary Data 5

Genes (38): LRRC7, DPP10, CACNA1E, ARNT2, TNS1, MGAT4C, SHISA9, PLEKHA5, KLHL4, GABRE, MRTFB, HECW1, LRRTM3, BCL11A, MYO1D, NETO1, GABRG3, NPTX1, RAB3A, LIMS2, SLC4A10, APBB2, PPIP5K2, TUBB2A, DNAH7, ADCY2, MEF2C, RUNX1T1, TANC2, SNRPN, MED12L, SAT1, CNR1, MTUS2, SCG3, SEMA6D, PIK3C2B, SARAF
Column: 41467_2020_17051_MOESM8_ESM.xlsx-Sheet1-Unnamed_93
Caption: of cell-type maps in the human cortex, we compiled cell-specific gene sets (N = **5**)  Supplementary Data 5

Genes (38): SORBS2, MRTFB, CDC45, LRRC4C, ITGA7, ZSWIM6, NRROS, WASF1, PRKCB, DGKI, CLSTN3, CNTNAP5, ZNF385D, GNA14, SLC24A3, KCNJ3, TRPC5, COL11A1, SRP14, NALF1, CELF4, FOXG1, FAM184A, FIS1, PERP, DLG1, NRN1, ITM2C, CHSY3, FXYD6, TMEM98, GABRB1, PEX5L, PDE1C, CORO6, RBMS1, AFF3, RIN2
Column: 41467_2020_17051_MOESM8_ESM.xlsx-Sheet1-Unnamed_94
Caption: of cell-type maps in the human cortex, we compiled cell-specific gene sets (N = **5**)  Supplementary Data 5

Genes (36): NDFIP1, PTPRZ1, PLEKHA5, HDAC9, ADCY8, CELF5, PID1, JAM3, FAM227A, SLC22A15, CLEC14A, GRIN2C, KLF12, EXTL2, R3HDM1, ELAVL2, MMP16, PPP2R3A, ZNF608, CYP4X1, CHN1, SV2B, SIAH3, CORO6, YWHAB, ALOX5AP, CSMD1, RNF180, RYR2, TANC2, PPARG, PARM1, UNC5D, PPFIBP1, APLP2, SLC44A5
Column: 41467_2020_17051_MOESM8_ESM.xlsx-Sheet1-Unnamed_95
Caption: of cell-type maps in the human cortex, we compiled cell-specific gene sets (N = **5**)  Supplementary Data 5

Genes (34): HS3ST5, IDS, ANKS1B, LEPR, CDC5L, CAMK2G, DCC, PIK3C2A, MPPED1, SNTG1, KCND3, CPNE4, KCNB1, SLC4A10, ROBO4, TWIST1, PPM1E, ROBO1, IPCEF1, RAP1GAP2, SNRPN, RFX3, FUT9, GOLGA7, ERBB4, MEF2C, RGS6, G0S2, NECAB1, MSI2, REV3L, UBC, SGCD, PAM
Column: 41467_2020_17051_MOESM8_ESM.xlsx-Sheet1-Unnamed_96
Caption: of cell-type maps in the human cortex, we compiled cell-specific gene sets (N = **5**)  Supplementary Data 5

Genes (34): PRKCB, HSPH1, CAMKV, NRXN1, DNER, LINGO2, SOAT1, C1orf115, FOSB, KCNC1, CACNA1C, CSMD1, PHF20L1, FBXL7, STAT4, FRAS1, CDK14, NRG3, GABRG3, SYN1, H3-3B, RPH3A, NDRG4, CALD1, ZNF24, ZNF366, GRM5, FARP1, WWOX, HS3ST5, UBE2E3, CACNA2D3, CABP1, FREM2
Column: 41467_2020_17051_MOESM8_ESM.xlsx-Sheet1-Unnamed_97
Caption: of cell-type maps in the human cortex, we compiled cell-specific gene sets (N = **5**)  Supplementary Data 5

Genes (36): KCNT2, SLC12A5, DIAPH2, NTRK2, MTSS1, TSPAN7, CNTN5, CAMK2D, CHCHD7, PCLO, PTCHD4, LRRC7, UST, PTPRE, STX10, VWC2, RNF43, NEBL, MRTFB, PNMA2, RBP7, TMEM132B, LSAMP, KHDRBS3, TOLLIP, GRIA1, GRIN2A, FRZB, CACNA2D3, RBFOX1, GBP2, OPHN1, HBS1L, KIF1A, NEGR1, CAT
Column: 41467_2020_17051_MOESM8_ESM.xlsx-Sheet1-Unnamed_98
Caption: of cell-type maps in the human cortex, we compiled cell-specific gene sets (N = **5**)  Supplementary Data 5

Genes (35): FBXW7, GRM5, GRIP1, SGCD, ASAP1, PCDH7, SULT4A1, ERBB4, SOCS3, HCN1, FMN1, CTNND2, GPR155, FBLN5, NFIB, CHRM3, GABRG3, OLFM1, DOCK2, TACR1, L3MBTL4, TIMP2, LGI3, CAMK2B, CST3, TSPAN7, TALDO1, PRMT8, LARGE1, KCNH1, PRKCB, ASTN2, PTPN13, GRM3, GRK3
Column: 41467_2020_17051_MOESM8_ESM.xlsx-Sheet1-Unnamed_99
Caption: of cell-type maps in the human cortex, we compiled cell-specific gene sets (N = **5**)  Supplementary Data 5

Genes (36): PBXIP1, SLC6A7, FRMD4A, DLC1, ETS2, GRK3, RTN1, WWP1, MCTP1, LRTOMT, PCP4, UCP2, CACNA1C, PIP5K1B, FRRS1L, ARL4C, ITSN1, ZBTB16, NPTXR, GPRC5B, TRPM2, SOX5, HS6ST3, ANKRD30BL, FTH1, NELL2, SHE, CDH8, CPLX2, PTCHD4, TSEN15, DGKI, NDST3, TERF2IP, ACTB, KCNQ3
Column: 41467_2020_17051_MOESM8_ESM.xlsx-Sheet1-Unnamed_100
Caption: of cell-type maps in the human cortex, we compiled cell-specific gene sets (N = **5**)  Supplementary Data 5

Genes (35): GALNT17, PLAT, MEIS2, HDAC9, RBPMS, OSBPL6, SKP1, TMEM125, EEF1AKMT3, DPYD, PCDH7, IGSF11, NELL2, KCNIP1, CACNA2D3, HS6ST3, NPTXR, IL1RN, NGEF, ADD3, FRMD4A, ADCY1, SLC39A11, SORT1, MOAP1, KIAA0319, GULP1, MEF2C, TCF4, GNAS, GRAMD1C, CNTNAP2, ATP1B1, KIF21A, CBLN2
Column: 41467_2020_17051_MOESM8_ESM.xlsx-Sheet1-Unnamed_101
Caption: of cell-type maps in the human cortex, we compiled cell-specific gene sets (N = **5**)  Supplementary Data 5

Genes (34): MAST4, NTSR2, LIFR, DAB1, ZFPM2, LSR, SHISA9, FUT8, RNF11, CHRM3, UBE2QL1, GDI1, SRRM4, PTCHD4, PLCXD3, IL1RAPL2, AGAP1, PRKD1, CACNA1E, NKTR, CDHR3, GABBR2, RIMS2, TOX, ASPNAT, GALNT18, CCNI, SYTL2, ANO4, ALCAM, IGSF8, DAB2IP, FGF14, RPL23
Column: 41467_2020_17051_MOESM8_ESM.xlsx-Sheet1-Unnamed_102
Caption: of cell-type maps in the human cortex, we compiled cell-specific gene sets (N = **5**)  Supplementary Data 5

Genes (37): KAZN, KCNQ3, DCLK1, TANC2, RYR2, ZNF292, GRIK2, PTPRO, ZNF536, CDH10, DECR1, SEZ6L, SATB2, ATP1B1, HINT1, MOAP1, ETS2, SGK1, FCHSD2, HSD17B4, ZDHHC20, ABAT, PNMA2, NBPF11, TRHDE, DGKG, MAML2, COL5A3, NFIB, RHBDF2, EPSTI1, ANGPT2, NYAP2, EDIL3, FOXP1, SLC52A3, KCNQ5
Column: 41467_2020_17051_MOESM8_ESM.xlsx-Sheet1-Unnamed_103
Caption: of cell-type maps in the human cortex, we compiled cell-specific gene sets (N = **5**)  Supplementary Data 5

Genes (36): CYBB, OSBPL1A, KLF11, ZFAND5, THSD7B, CHRM3, LRRC8A, ABI1, FRMD4A, PLXNA4, NWD1, TRMT9B, SNRPN, PIK3R1, IL32, GABRD, BRINP3, NSF, GRM5, PDE4D, ZEB2, MEIS2, LRRN3, GAP43, RPH3A, ALK, TENM3, KIF26B, NAPB, APBB2, SNCA, ASIC2, PLCH1, ADIRF, ASPH, KHDRBS2
Column: 41467_2020_17051_MOESM8_ESM.xlsx-Sheet1-Unnamed_104
Caption: of cell-type maps in the human cortex, we compiled cell-specific gene sets (N = **5**)  Supplementary Data 5

Genes (36): PLXNA4, PDP1, CACNA1E, KCNC2, PRKCB, HOMER1, EPHA4, FRMPD3, LMO7, SELENOW, EXT1, COL28A1, IFI44L, MYT1L, TLN2, NTRK3, SFRP4, KCNQ5, CACNA1D, HCCS, ZNF385B, THSD7A, QKI, TNFAIP1, IFITM3, ITGAM, ATRX, BRINP1, NCALD, DIP2B, CKB, CTTNBP2, FMN1, HS3ST5, DOCK4, ROBO2
Column: 41467_2020_17051_MOESM8_ESM.xlsx-Sheet1-Unnamed_105
Caption: of cell-type maps in the human cortex, we compiled cell-specific gene sets (N = **5**)  Supplementary Data 5

Genes (32): CSMD3, TRIM21, PPFIA2, MPPED1, GNAL, HSPH1, SGCD, GPC6, FOXF2, PDE8B, FOSL2, COBLL1, BEX3, PYGB, ZFYVE16, CELF2, ANO4, FGF12, PCSK2, NTRK2, AFF2, SYNJ2, NEGR1, DSCAM, MEIS2, IKZF5, TAGLN3, PEBP1, NECAB1, FAM167A, MAP7D2, PTPRO
Column: 41467_2020_17051_MOESM8_ESM.xlsx-Sheet1-Unnamed_106
Caption: of cell-type maps in the human cortex, we compiled cell-specific gene sets (N = **5**)  Supplementary Data 5

Genes (35): EFHC2, ITGA6, TMTC4, MAPK10, SPARCL1, R3HDM1, GALNT5, ALCAM, KCNQ5, EML6, CCNI, ZMAT4, ISYNA1, DLGAP2, CDHR3, DGKB, NAP1L5, DICER1, NFIB, TAGLN3, CCN1, PARM1, KLHL32, HSP90AB1, CKB, PDE8B, ABAT, GRM5, GRIN2A, CHSY3, LRRC4C, PKM, NCDN, ZNF3, SUSD4
Column: 41467_2020_17051_MOESM8_ESM.xlsx-Sheet1-Unnamed_107
Caption: of cell-type maps in the human cortex, we compiled cell-specific gene sets (N = **5**)  Supplementary Data 5

Genes (36): RIDA, ADCY2, DYNLL2, VPS41, CCDC136, NR3C2, ACTR2, PCLO, LRFN2, DCC, NLK, GABRB2, PLCH1, PSMB9, SLC44A5, SEC14L5, SNRPN, GABRB3, CDR2L, ABTB3, ATRNL1, THRB, NCAM2, NELL1, CCK, GAPDH, FLI1, PKM, LGMN, TJP1, AUTS2, SLC15A2, FHOD3, SV2B, RPS6KA6, HDAC9
Column: 41467_2020_17051_MOESM8_ESM.xlsx-Sheet1-Unnamed_108
Caption: of cell-type maps in the human cortex, we compiled cell-specific gene sets (N = **5**)  Supplementary Data 5

Genes (37): CACNA1B, GRIA4, SHANK2, ARL4C, ENO2, YWHAQ, COX4I1, ADGRL2, HGF, PACRG, PLEKHG2, SGCD, DCLK1, PLCB4, NIPAL3, FNBP1, GNAL, FAM110B, RASD2, SOX5, SLC38A1, DIP2A, EMP2, ARPP19, AKNA, DCLK2, PTPRM, OLIG2, MPP1, DIRAS2, SLC25A12, C8orf34, LGI4, ARNT2, FAIM2, CNTNAP5, OSBPL3
Column: 41467_2020_17051_MOESM8_ESM.xlsx-Sheet1-Unnamed_109
Caption: of cell-type maps in the human cortex, we compiled cell-specific gene sets (N = **5**)  Supplementary Data 5

Genes (37): RAB34, KCTD1, OSBPL3, RPS18, GRIN2A, PITPNC1, CTSB, COL1A1, KCTD16, CAP2, TSC22D1, TENM2, PLEKHA5, NELL2, GABRG3, SYT1, MYT1L, RALYL, LRFN5, DNAJB2, PTBP2, VWC2, RAP1GAP, SEZ6L, GNL2, NRG3, APBB1IP, DGKB, KIAA0319, LGI2, LPIN1, WWTR1, VAV3, GRM3, CRIM1, ST6GALNAC5, PLD1
Column: 41467_2020_17051_MOESM8_ESM.xlsx-Sheet1-Unnamed_110
Caption: of cell-type maps in the human cortex, we compiled cell-specific gene sets (N = **5**)  Supplementary Data 5

Genes (35): RBMS3, CLU, PCDH9, SCN1B, LARGE1, PRKN, ZNF146, CELF4, TULP3, AGBL4, MTUS1, KLHL5, ALPL, MAP7, SYN1, FRAS1, GNAS, GPT2, MAP1B, GRM5, FYB1, HECW1, GABRG3, FGF12, ARPC2, SYN2, GALNT15, ANKIB1, NCAM1, KLF12, CIT, LRRC7, DAB1, B4GALT6, PTPRN2
Column: 41467_2020_17051_MOESM8_ESM.xlsx-Sheet1-Unnamed_111
Caption: of cell-type maps in the human cortex, we compiled cell-specific gene sets (N = **5**)  Supplementary Data 5

Paper: PMC7335069 (part 2 of 6)
